Gene lists read by software from the paper's tables and supplementary files (Rummagene). Names were converted to human gene symbols, whatever the organism studied; row order is not kept.

Genes (12): MED1 MED12 MED14 MED15 MED16 MED17 MED21 MED22 MED23 MED25 MED27 MED29
Column: v1.xml-Table_1-Subunit

Paper: PMC7385929
